Paper: PMC7366674
Gene lists read by software from the paper's tables and supplementary files (Rummagene). Names were converted to human gene symbols, whatever the organism studied; row order is not kept.

Column: 41598_2020_Article_68590.nxml--Unnamed_0
Caption: obtain the interaction of nine factors in the mountain to the debris flow (Table **4**)  Interaction of nine factors in the Upper Min RiverD1D2D3D4D5D6D7D8D9
Genes (6): ACKR2, CENPX, DIO2, DIO3, MAB21L3, UBA7
